Source: Rummagene, which extracts columns of genes from supplementary tables. Genes are given as human symbols even where the study used another organism, and not in the table's order.

Genes (12): APC, MGMT, FHIT, HAVCR2, RUNX3, BCL2, RASSF1, GSTP1, DAPK1, CDH1, TERT, CDKN2A
Column: tog-2-2007-035.nxml--Marker
Caption: cancer in DNA isolated from cancer tissues and from urine sediment has been reported (**Table 2**)  Potential epigenetic markers in bladder cancerAPCBCL2CDH1(E-cadherin)CDKN2ADAPKFHITGSTP1LNMA3LNMB3LNMC2MGMTp14ARFp16INK4ARASSF1ARUNX3TERTTIM3

Paper: PMC3634715
